Source: Rummagene, which extracts columns of genes from supplementary tables. Genes are given as human symbols even where the study used another organism, and not in the table's order.

Genes (12): ACBD4, ADAM12, CCT7, CEBPG, DNAJC4, FAT1, GFPT2, HMOX1, PTX3, SCAF11, SH3GL3, TMEM243
Column: 10238_2025_Article_1949.nxml-Table_2-Unnamed_0

Genes (16): ACBD4, ADAM12, ARSJ, CCT7, CDK12, CEBPG, DNAJC4, FAT1, FCGR2A, GFPT2, HMOX1, PTX3, SCAF11, SH3GL3, TMEM243, VCL
Column: 10238_2025_1949_MOESM2_ESM.docx-0-ROBO1

Genes (474): ACOX1, ACOXL, ADAM32, ADAMTS9, ADAMTSL3, ADAMTSL4, ADGRA2, ADGRB1, AFAP1, AGAP1, AGAP3, AGO2, AHNAK, AJAP1, AKAP13, AKR7L, ALDOA, ALK, ALPL, AMPD3, ANK1, ANK2, ANKRD11, ANKS1B, ANO8, ANXA13, ANXA2, AQP9, ARC, ARHGAP40, ARHGAP44, ARHGDIB, ARID1B, ARL3, ARPC1B, ARSB, ASAP2, ASCC2, ASCL4, ASPSCR1, ATF7, ATG14, ATP8A1, ATXN1, AXL, B4GALNT1, B4GALT5, BAG3, BAG6, BANP, BBC3, BCAS3, BCAT1, BCL9L, BEST3, BMAL2, BOLL, BPGM, BTBD19, C1orf21, C3AR1, C4BPA, C6orf136, C8orf34, C8orf74, CACHD1, CACNA1C, CACNA1E, CACNA2D1, CACNA2D3, CALCB, CALHM6, CAMK1D, CAPN2, CASQ2, CBLN1, CCDC102A, CCDC102B, CCDC33, CCDC80, CCL26, CCN4, CDC42EP5, CDH9, CDK18, CDK6, CELF2, CES2, CFAP58, CFDP1, CGN, CILK1, CIT, CLVS2, CMTM7, COL16A1, COL25A1, COL28A1, CORO1C, COTL1, CPAMD8, CPNE5, CRAMP1, CRISPLD2, CSMD1, CSNK1E, CST7, CUBN, CUX1, CXXC5, CYP26C1, CYRIA, CYTH1, DEFB135, DGKB, DIP2C, DMRTA2, DNAAF5, DNAI7, DNMBP, DNMT3A, DOCK4, DOCK5, DPP10, DPP4, DRC8, DSCAML1, DST, DTNBP1, DUSP5, EFNA5, EGR3, EHBP1L1, EIF3H, EIF4G3, ELK3, ELMO1, EMX1, ENC1, EPHA10, EPHA4, EPHX3, ERLIN1, ERLIN2, ETF1, ETS1, FAM171A1, FARP1, FARS2, FAT1, FBLN2, FBN1, FBXL7, FBXL8, FBXO44, FERMT1, FGGY, FHL3, FMNL2, FN1, FNIP2, FOXI2, FOXL2, FOXN2, FRAS1, FRMD6, FSCN2, FZD5, GAB1, GALNT2, GATA2, GFPT2, GIMAP1, GIMAP4, GLB1L3, GLI2, GLIS3, GMDS, GNA12, GNG7, GPR161, GPR25, GPR62, GPRIN1, GPT, GPX5, GRAP2, GREB1, GRIA1, GRM5, HAS1, HDAC4, HDAC9, HECW1, HIF1A, HIPK1, HIVEP3, HMGA2, HOXA2, HOXA3, HOXA4, HOXA9, HOXB13, HOXD8, HSD17B2, IDH2, IFNAR1, IGF1R, IGFBP6, IGFBP7, IL1A, IL1R1, IL36R, IQGAP2, IRAG1, IRF7, IRX4, ITGA11, ITGA2, ITPRIP, IZUMO1, JARID2, KATNIP, KCNAB3, KCNMA1, KCNN4, KCNQ1, KCTD2, KIF13A, KLF7, KLHL34, KLHL38, KLHL5, LAG3, LFNG, LGALS14, LHFPL2, LHX2, LIPH, LLGL2, LMNTD1, LRIG1, LRRFIP1, LRTOMT, LSP1, LTBP1, MACF1, MACROD1, MACROH2A1, MAML1, MAML2, MAP10, MAP2K2, MAP2K6, MARCO, MARK2, MASP2, MCPH1, MCTP1, MDGA1, MFSD12, MGAT5B, MICAL2, MITF, MKRN1, MKS1, MNX1, MSC, MSLN, MTHFD1L, MUC5B, MX1, MYH13, MYOF, NAV2, NAV3, NDST3, NEK10, NFKB1, NGEF, NINJ2, NOL3, NPHP1, NPTX2, NRN1, NRP2, NT5DC1, NTM, NTMT2, NUAK1, NUP210, NWD1, NXN, OCLN, OR2T10, OR2T4, OR52M1, OSBPL10, OSBPL3, PALLD, PAPPA2, PARD3, PAX6, PAX9, PCDHB16, PCED1B, PDE10A, PDE4D, PELI2, PHACTR1, PHRF1, PIK3CD, PIP5K1C, PIPOX, PITPNC1, PITPNM3, PITX2, PLEC, PLEKHG4B, PLEKHH2, PLIN1, PLLP, PLS3, PLXNA2, PON3, PPM1H, PPP1R13L, PPP1R14A, PPP1R18, PPP2CB, PPP2R3A, PPP3CC, PRDM11, PRDM8, PREX1, PRKCE, PRR5L, PRRT1, PTGER4, PTPN14, PTPRF, PUM1, PXN, RAB24, RAB8B, RARRES1, RASA3, RASAL2, RASL10A, RBMS1, RER1, RFTN1, RGS14, RGS22, RIN2, RNF115, RNF170, RNF216, RNLS, ROR1, RPTOR, RUNX1, SACS, SATB2, SCT, SEC23B, SEMA3B, SH3BP4, SH3PXD2B, SH3RF1, SH3RF3, SHANK2, SHROOM2, SHROOM3, SIGIRR, SIK1, SIM1, SKI, SKOR1, SLC16A3, SLC17A9, SLC27A1, SLC2A14, SLC35E4, SLC39A14, SLC49A3, SLC6A15, SLX9, SMARCA4, SMG6, SMOC2, SORCS2, SOX6, SP5, SPACA6, SPAG6, SPATS2, SPEN, SPRED2, SPRED3, ST6GAL1, ST6GALNAC1, STK31, STRA6, STYXL1, SYNGR3, SYT7, TBC1D14, TBC1D4, TBR1, TC2N, TCEAL6, TCF4, TCHH, TES, TFAP2A, TFAP2E, TGFBR3, THAP4, THBS2, THY1, TIPE3, TLR1, TM4SF19, TMC3, TMEM108, TMEM120B, TMEM41A, TMTC1, TNFSF4, TNIP2, TNK1, TNS3, TNXB, TOB1, TPBG, TRABD, TRAF3IP3, TRAPPC9, TSC22D4, TSPAN11, TSPAN8, TTLL11, TTYH1, TULP1, TULP4, UNC13C, USP7, VAMP5, VGLL4, VOPP1, VPS37D, VWA1, VWA7, VWA8, WDR70, WIPF1, WT1, XYLT1, YPEL5, ZBED8, ZBTB46, ZC3H6, ZDHHC7, ZEB2, ZFHX3, ZIC4, ZNF395, ZNF469, ZNF536, ZNF592, ZNF608, ZNRF2, ZNRF3
Column: 10238_2025_1949_MOESM2_ESM.docx-1-Gene_Symbol

Paper: PMC12628432
